Source: Rummagene, which extracts columns of genes from supplementary tables. Genes are given as human symbols even where the study used another organism, and not in the table's order.

Genes (87): ABCB6, ABLIM1, ACSL1, ACTN4, AK4, ANLN, ATP6V0E1, B4GALT5, BCL2L1, C3orf52, CAB39, CBX1, CDC42BPA, CDYL, CFAP97, CKAP2L, CLDN4, COBL, DENR, DLG3, DPP9, EHF, EIF5, ELF3, EMP1, ERC1, EZH2, FAM133B, FAM234B, FGF3, FNDC3B, FOXO3, GBP3, GDF15, GPR161, GPRC5A, HMGCL, ITGA6, ITGB1, KALRN, KLHL12, KRT23, LIMS1, MARK3, MBNL2, MED15, MGAT5, MRPS2, MT1A, MTURN, NFYC, NME1, NME1-NME2, NRP1, PDGFA, PDLIM3, PGS1, PHB1, PMEPA1, PPP2CA, PRDM4, PYGO2, RAPGEF1, RBCK1, RCAN1, RRP12, RTN4, SERINC2, SETD5, SH3RF1, SMCO2, SMG7, SMIM20, SNX25, SRSF1, STAMBPL1, TBC1D20, TERF2, TEX2, TMSB4X, TPBG, TPM4, U2SURP, UBA3, UBE2R2, UMPS, YAP1
Column: 13059_2020_2213_MOESM5_ESM.xlsx-Table_1-Table_1_Genes_computationally_predicted_to_be_mediators_of_JunD_influence_on_CRC_progression_in_down-analysis_set
Caption: to be mediators of JunD influence on CRC progression is tabulated in (Additional file **5**)  Additional file 5. Predicted mediators of JunD influence on CRC progression. Table 1. contains the model-predicted targets of JunD (top 500 RPOR scores in down-analysis) that were differentially expressed upon knock-down of JunD (p-value < 0.05), and were differentially expressed between stages (p-value < 0.05). Table 2. genes have the same characteristics as Table 1 genes except for being predicted as JunD targets in up-analysis

Genes (53): ACVR1, ADAM17, ADAM9, ATG5, AUH, AVL9, BABAM2, BACH1, BBC3, BET1, CAV2, CCDC34, CDC123, CPSF6, CTCF, CTR9, DNMBP, EHBP1, ERRFI1, KRTAP2-3, KRTAP3-1, LAMC1, LAMC2, LRP11, LUZP1, MAP4, MCAT, MORF4L2, MTERF1, NSMCE2, PACS1, PDIA4, PJA2, PLTP, POMT2, POU2F1, RAI14, RASSF3, RIPOR1, SH3BP4, SLC37A3, SMIM3, SRPK2, STAG1, SULT2B1, TES, THBS1, TMOD3, TNFRSF21, TOM1L2, TSN, VCL, ZDHHC7
Column: 13059_2020_2213_MOESM5_ESM.xlsx-Table_2-Table_2_Genes_computationally_predicted_to_be_mediators_of_JunD_influence_on_CRC_progression_in_up-analysis_set

Genes (194): ACADM, ADPRS, AGO1, AGRN, AGTRAP, AHCYL1, AIRIM, ALG14, AMPD2, AP4B1, ATAD3A, ATAD3B, ATP13A2, ATP1A1, ATP5IF1, ATP5PB, B4GALT2, BCAS2, BSDC1, C1orf122, C1orf159, C1orf174, CAMTA1, CAPZB, CD58, CDC42, CDCA8, CDK11A, CDK11B, CEP104, CERS2, CFAP57, CLCC1, CLSPN, CMPK1, CNKSR1, COA7, CROCC, CRYZ, DDOST, DFFA, DHCR24, DIPK1A, DNAI3, DNAJC11, DPH2, DR1, DRAM2, EBNA1BP2, ECE1, ENO1, ENSA, EXOSC10, FBXO44, FMO5, GALE, GNG12, GPHRA, GPN2, GPR153, GPSM2, GSTM4, H2AC18, H2AC19, H2AC20, H2AC21, H2BC18, H2BC21, H6PD, HDAC1, HMGN2, HNRNPCL1, HNRNPCL2, HNRNPCL4, HSPG2, INTS11, ISG15, KLF17, KLHL21, KPNA6, KYAT3, LAMTOR5, LDLRAD2, LRP8, LRRC42, LRRC47, MACF1, MAP7D1, MARCKSL1, MAST2, MCL1, MCOLN3, MEAF6, MED18, MIB2, MICOS10, MICOS10-NBL1, MRPL37, NADK, NBPF11, NBPF12, NBPF14, NBPF15, NBPF20, NDUFS5, NOC2L, NOL9, NRAS, PABPC4, PADI1, PARK7, PCSK9, PEX10, PGD, PGM1, PHACTR4, PHF13, PHGDH, PIGK, PINK1, PKN2, PLEKHM2, PLK3, POMGNT1, PPCS, PPIE, PRDX1, PRKACB, PSMA5, PSMB2, PSRC1, PTP4A2, PUM1, RBBP4, RBM8A, RBMXL1, RCC1, RCC2, RER1, RERE, RFX5, RHCE, RHD, RHOC, RNF19B, RNF207, RNF220, RPA2, RPF1, RPL11, RPL22, RPL5, RPRD2, RPS6KA1, RRAGC, RSRP1, S100PBP, SCMH1, SDC3, SDHB, SEC22B, SELENON, SERBP1, SERINC2, SF3A3, SKI, SLC16A1, SLC2A1, SLC35E2B, SLC6A9, SLC71A1, SORT1, SRRM1, TACSTD2, TAF13, THAP3, THRAP3, TINAGL1, TMED5, TMEM222, TMEM51, TMEM53, TSPAN1, TTC4, TXLNA, UBR4, VAMP3, VANGL1, WDR47, YRDC, ZMPSTE24, ZMYM4, ZNF593, ZNF644
Column: 13059_2020_2213_MOESM3_ESM.xlsx-Annotated-AC118553_2
Caption: Additionally, no obvious driver mutations associated with colorectal cancer progression were noted (Additional file **3**)  Additional file 3. Annotated list of genes with SNVs that exhibited significant shifts in alternative allele frequency between M0 and M6

Genes (18): ATF3, CBX3, CEBPB, CTCF, EGR1, ELF1, EZH2, FOSL1, JUND, MAX, RAD21, REST, SIN3A, SP1, SRF, TEAD4, USF1, ZFX
Column: 13059_2020_2213_MOESM4_ESM.xlsx-Table_S1-Unnamed_3
Caption: DNA binding for 20 TFs in the colon cancer cell line HCT116 (Additional file **4**)  Additional file 4: Table S1. List of HCT116 TFs and their corresponding files obtained from ENCODE portal (https://www.encodeproject.org/). Table S2. Interpretations of the different combinations of signs of TF and histone mark change weights. Table S3. Expression changes in AP1-complex components upon JunD Knockdown. Table S4. Survival analysis on TCGA COAD cohort. Survival analysis of 374 patients was performed using different gene sets for clustering of omics profiles. Each row indicates the criterion used to pick the gene set (gene set type) and the setting used in the best clustering of patients in terms of survival analysis p-value (pval). The gene set was chosen to be of one of the following: 1. Using the data of all genes provided (Unfiltered). 2. Genes with the highest RPOR value in down-analysis (RPOR_down). 3. Genes with the highest RPOR value in up-analysis (RPOR_up). 4. Significantly differentially expressed genes (DE Genes). For all types of gene sets except “Unfiltered” sizes of 50, 70, and 100 were tested. To find the best clustering for the patients using each gene set, two types of networks, viz., protein-protein interaction network (PPI) and Enrichr pathway network were tested using the knowledge-guided clustering pipeline in KnowEnG; two different settings of smoothing (0.3 and 0.8), representing different levels of network-guidance, were explored. (Knowledge-guided clustering was applied only to the sparse somatic mutation data, while other types of omics profiles were clustered in the default mode.). Cluster sizes of 3 and 4 were tested. The total number of clusterings explored and followed by survival analysis, for RPOR-down and RPOR-up combined, DE Genes, and Unfiltered, are 48, 24, and 8 respectively, which were used to adjust the p-values by Bonferroni Correction (adj. p-val). Table S5. List of K562 TFs and their corresponding files obtained from ENCODE portal (https://www.encodeproject.org/)

Genes (10): ATF5, ATF6B, ATF7, BATF, FOS, FOSL1, JUN, JUNB, JUND, MAFG
Column: 13059_2020_2213_MOESM4_ESM.xlsx-Table_S3-Table_S3_Expression_changes_in_AP1-complex_components_upon_JunD_Knockdown

Paper: PMC7789593
